Source: Rummagene, which extracts columns of genes from supplementary tables. Genes are given as human symbols even where the study used another organism, and not in the table's order.

Genes (311): ACO1, ACSM6, ADAMTSL1, ADD3, ADGRG5, ADGRV1, AHR, AKR1E2, ALX1, ANXA8, APP, ARHGAP28, ARHGEF28, ARRDC3, ASAH1, ASAP2, ASB4, ATP5MC1, ATP5PO, AZIN1, BAIAP2L1, BCL2, BCL9, BMP2, BMP2K, BMP4, BRPF3, C12orf75, C1QTNF1, C4BPA, CA3, CADPS2, CAMTA2, CAND1, CASP3, CAV1, CBLN1, CBR3, CCDC191, CCL4, CCT5, CDC25B, CFAP74, CLDN10, CLEC18C, COL26A1, COL28A1, CPVL, CROCC, CTAG2, CTDSP2, CTSC, CTTNBP2NL, CUL2, CXCL13, CYP2B6, DACT1, DARS1, DHRS9, DIO3, DIP2A, DLGAP1, DLX6, DNAJC19, DOT1L, DR1, DYNLRB2, EDNRB, EDRF1, EIF4B, ELFN1, ENPP1, ENTREP2, EPB41L5, EPM2AIP1, EPN2, ERCC6L2, ESAM, EZHIP, FAM78B, FBXL22, FBXO25, FBXO33, FBXW11, FEV, FGF3, FOXA2, FOXD4L6, FOXP4, FRMD4A, FRS2, GDF10, GGTLC2, GLRA2, GLYATL1, GLYATL1B, HELLS, HHIPL2, HOXA4, HOXC4, HOXD3, HPGD, HSD17B12, HTRA3, ID2, IFITM3, IFT70A, IGSF5, IKZF3, IL15RA, IL9R, INTS6, IPO11, IQUB, IRX3, ITGB8, ITPR1, JAG1, JUN, KCNJ18, KCNMB2, KCTD1, KLF12, KTN1, LCMT1, LGALSL, LINC02210-CRHR1, LIX1L, LOC105378947, LOC107987004, LOC112267992, LOXL1, LRRC75A, LRRK2, LY86, LYRM4, MAGI2, MAP3K14, MAP3K9, MAT1A, MATN1, MCM3AP, MDFIC2, MED25, MELTF, MIS18A, MKLN1, MMP25, MORC2, MRPL23, MTUS1, MUC20, MVB12A, MYO1D, MYO3B, NAA11, NBPF15, NDFIP2, NECAB1, NECAP2, NEK8, NFE2L3, NMNAT3, NOCT, NPIPB12, NPSR1, NR2F1, NSD3, NT5C1B, OAS1, ODF1, OGFRL1, OLFM3, OSER1, PAFAH1B1, PANK1, PARD3, PARD6G, PATL1, PCBP1, PCDHGB7, PDC, PDHX, PDPK1, PDX1, PDZK1IP1, PIWIL4, PLEK, PLPP2, PMEPA1, PNPLA1, POU5F1, POU5F1B, PPIAL4E, PPP1R2C, PPP1R3B, PPP2R1A, PRDM7, PRL, PROX1, PRPF18, PSMG1, PUS1, PXMP4, RAB3C, RALGAPB, RASSF8, RBMS1, RCAN2, RELA, RGR, RIPK2, RNASET2, RNF145, RNF32, RORA, RPL10L, RTL1, RUNX1, SATB2, SCCPDH, SCYL1, SEMA4F, SETD1B, SGK1, SH3BP4, SHC3, SLC22A2, SLC35A5, SLC39A11, SLC3A2, SLCO4A1, SLITRK5, SMIM21, SMOC2, SMUG1, SNAP25, SNCA, SNTG2, SNURF, SOD2, SOX9, SP100, SPRY1, SPRY3, SRSF3, SSTR1, ST3GAL5, ST6GAL2, SUPT4H1, SV2C, SYT13, TACSTD2, TBC1D16, TBC1D22A, TBX2, TET2, THEMIS, THOC5, THY1, TINAGL1, TLR10, TM2D3, TMEFF2, TMEM147, TMEM14B, TMEM161B, TMEM165, TMEM176B, TMEM248, TMEM44, TMEM65, TMEM68, TMPRSS2, TNFAIP3, TNS4, TOMM7, TOP3B, TPRG1, TRIL, TRIM39, TRNAU1AP, TTC7B, TTN, UBE2L5, UBE4A, UCHL3, UNC93A, USP17L2, USP3, USP54, VAMP7, VEPH1, WARS2, WDR11, WDR47, WDR81, WIPF1, ZBTB37, ZNF155, ZNF280B, ZNF311, ZNF385B, ZNF446, ZNF503, ZNF626, ZNF644, ZNF648, ZNF703, ZNF836, ZNF846
Column: 41418_2022_1049_MOESM8_ESM.xls-Table_S1-partnerRNA_gene
Caption: analyzed and compared between 8 radiosensitive and 8 radioresistant patients using RNA-seq analysis (Fig. **1**)  Supplementary Table 1

Paper: PMC9883267
